Paper: PMC10568569
Source: Rummagene, which extracts columns of genes from supplementary tables. Genes are given as human symbols even where the study used another organism, and not in the table's order.

Column: main.nxml--Gene
Caption: s at 60 °C. The sequences of the primers are listed in Table 1, **Table 2**  Primer sequences for RT-qPCR of humanACSS1PCCAMCEEMMUTSUCLG2FBP1FBP2PCK1PCK2G6PCβ-Actin
Genes (10): PCK1 ACSS1 PCK2 SUCLG2 MCEE PCCA G6PC1 FBP1 FBP2 MMUT
